Paper: PMC2924277
Source: Rummagene, which extracts columns of genes from supplementary tables. Genes are given as human symbols even where the study used another organism, and not in the table's order.

Column: 1756-9966-29-102.nxml--Unnamed_0
Caption: to untreated controls. Based on the IC50 results of each agent in OVCAR-3 and MDAH-**2**  Fold changes in apoptosis related genes by OligoArray in OVCAR-3 cellsGene SymbolBCL2L-1 (BCL-xL)BCL2L12BCL2L13BNIP3TNFRSF1ATNFRSF10BTRADDCASP4MCL-1BAG3LTBR
Genes (9): BNIP3, CASP4, TNFRSF1A, TNFRSF10B, BAG3, BCL2L13, LTBR, TRADD, BCL2L12
